Paper: PMC12516893
Gene lists read by software from the paper's tables and supplementary files (Rummagene). Names were converted to human gene symbols, whatever the organism studied; row order is not kept.

Column: 43897_2025_176_MOESM2_ESM.xlsx-Table_S6-Unnamed_5
Genes (5): C4A, C6, C2, C3, C7
